Paper: PMC6929403
Gene lists read by software from the paper's tables and supplementary files (Rummagene). Names were converted to human gene symbols, whatever the organism studied; row order is not kept.

Column: 12864_2019_Article_6321.nxml--mRNA
Caption: Table **1**  Top-5 competition scores in the ceRNA crosstalks mediated by hsa-miR-375 and hsa-miR-451aGFRALC6orf58SOX17DUXAMEOX2DLX6ZG16INSM1NTSR1GPR26
Genes (10): C6orf58, DLX6, DUXA, GFRAL, GPR26, INSM1, MEOX2, NTSR1, SOX17, ZG16
